Gene lists read by software from the paper's tables and supplementary files (Rummagene). Names were converted to human gene symbols, whatever the organism studied; row order is not kept.

Genes (865): AARS2, AASS, ABAT, ABCB8, ABCD2, ABCD3, ABHD10, ABHD11, ACAA1, ACAA2, ACACB, ACAD10, ACAD8, ACAD9, ACADM, ACADS, ACADSB, ACADVL, ACAT1, ACCS, ACLY, ACOT11, ACOT13, ACOT2, ACOT7, ACP6, ACSF2, ACSF3, ACSL1, ACSL6, ACSM1, ACSM3, ACSS1, ACSS3, ADCK1, ADCK2, ADCY10, ADHFE1, AFG1L, AFG3L2, AGMAT, AGPAT4, AHCYL1, AIFM2, AIFM3, AK2, AK3, AK4, AKAP1, AKAP10, AKR7A2, ALAS1, ALDH18A1, ALDH1B1, ALDH2, ALDH3A2, ALDH4A1, ALDH5A1, ALDH6A1, ALDH7A1, ALDH9A1, ALKBH1, ALKBH7, AMACR, AMT, ANGEL2, ANTKMT, APEX1, ARF5, ARL2, ASPNAT, ATAD3A, ATAD3B, ATP5F1A, ATP5F1C, ATP5F1D, ATP5F1E, ATP5MC1, ATP5MC2, ATP5MC3, ATP5MF, ATP5MG, ATP5MJ, ATP5MK, ATP5PD, ATP5PO, ATPAF1, ATPAF2, ATPSCKMT, AUH, BAD, BAK1, BAX, BBC3, BCAT2, BCKDHA, BCKDHB, BCKDK, BCL2, BCL2A1, BCL2L1, BCL2L11, BCL2L13, BCL2L2, BCO2, BCS1L, BID, BIK, BLOC1S1, BNIP3, BNIP3L, BOK, BOLA1, BOLA3, BPHL, C15orf61, C1QBP, C5orf63, C8orf82, CARS2, CASP3, CASP8, CASP9, CAT, CBR3, CBR4, CCDC127, CCDC90B, CDK5RAP1, CEP89, CHCHD2, CHCHD3, CHCHD4, CHCHD5, CHCHD6, CHCHD7, CHDH, CHPT1, CISD1, CKMT2, CLPB, CLPP, CLPX, CLYBL, CMC1, CMC2, CMPK2, COA1, COA4, COA5, COA6, COA7, COASY, COMT, COMTD1, COQ10A, COQ10B, COQ2, COQ3, COQ4, COQ5, COQ6, COQ7, COQ8A, COQ8B, COQ9, COX10, COX11, COX14, COX15, COX16, COX17, COX18, COX19, COX20, COX4I1, COX5A, COX6B1, COX6B2, COX6C, COX7A2L, COX8A, COXFA4, CPOX, CPT1A, CPT1B, CPT1C, CPT2, CRAT, CRLS1, CROT, CRY1, CRYZ, CSKMT, CYB5B, CYB5R3, CYC1, CYCS, CYP24A1, CYP27A1, D2HGDH, DAP3, DARS2, DBI, DBT, DCAKD, DCXR, DDX28, DECR1, DELE1, DGLUCY, DGUOK, DHODH, DHRS7B, DHTKD1, DIABLO, DLAT, DLD, DLST, DMAC1, DMAC2, DMAC2L, DMPK, DNA2, DNAJC15, DNAJC30, DNAJC4, DNLZ, DNM1L, DTYMK, DUS2, DUT, EARS2, ECHDC1, ECHDC2, ECHDC3, ECHS1, ECI1, ECI2, ECSIT, EFHD1, EHHADH, ELAC2, ENDOG, EPHX2, ERAL1, ETFA, ETFB, ETFBKMT, ETFDH, ETFRF1, ETHE1, EXD2, EXOG, FAHD1, FAM162A, FAM185A, FARS2, FASN, FASTK, FASTKD1, FASTKD2, FASTKD3, FASTKD4, FASTKD5, FBXL4, FDPS, FDX1, FDXR, FECH, FHIT, FIS1, FMC1, FOXRED1, FPGS, FTH1, FXN, GARS1, GATB, GATC, GATD3, GATM, GCAT, GCDH, GDAP1, GFER, GFM1, GFM2, GHITM, GLDC, GLOD4, GLRX2, GLRX5, GLS, GLS2, GLUD1, GLYCTK, GOLPH3, GOT2, GPAM, GPAT2, GPD2, GPT2, GPX1, GPX4, GRHPR, GRPEL1, GRPEL2, GRSF1, GSR, GSTK1, GSTZ1, GTPBP10, GTPBP3, GUF1, GUK1, HADH, HADHA, HADHB, HAGH, HARS2, HDHD3, HDHD5, HEBP1, HEMK1, HIBADH, HIBCH, HIGD1A, HIGD2A, HINT1, HMGCL, HSCB, HSD17B4, HSDL1, HSDL2, HSPE1, HTATIP2, HTRA2, IARS2, IBA57, IDE, IDH2, IDH3A, IDH3B, IDI1, IMMP2L, IMMT, ISCA1, ISCA2, ISCU, ISOC2, IVD, KARS1, KMO, KYAT3, L2HGDH, LACTB, LACTB2, LAP3, LARS2, LDHB, LDHD, LETM2, LETMD1, LIAS, LIG3, LIPT1, LIPT2, LONP1, LRPPRC, LYPLA1, LYPLAL1, LYRM1, LYRM2, LYRM4, LYRM7, LYRM9, MAIP1, MALSU1, MARCHF5, MARS2, MAVS, MCCC1, MCEE, MCL1, MCRIP2, MCUB, MDH2, ME2, ME3, MECR, METAP1D, METTL15, METTL17, METTL4, METTL5, METTL8, MFF, MFN1, MFN2, MGME1, MGST1, MGST3, MICOS10, MICOS13, MICU1, MICU2, MICU3, MIEF1, MIGA2, MIMS1, MIMS2, MIPEP, MISO1, MLYCD, MMAA, MMAB, MMADHC, MMUT, MOCS1, MPC1, MPC2, MPST, MPV17L2, MRM2, MRM3, MRPL1, MRPL10, MRPL12, MRPL13, MRPL14, MRPL15, MRPL16, MRPL17, MRPL18, MRPL19, MRPL2, MRPL20, MRPL21, MRPL22, MRPL24, MRPL27, MRPL28, MRPL32, MRPL33, MRPL34, MRPL35, MRPL36, MRPL37, MRPL38, MRPL39, MRPL4, MRPL40, MRPL41, MRPL42, MRPL43, MRPL44, MRPL47, MRPL48, MRPL49, MRPL50, MRPL51, MRPL52, MRPL53, MRPL54, MRPL55, MRPL58, MRPL9, MRPS10, MRPS11, MRPS14, MRPS15, MRPS16, MRPS17, MRPS18A, MRPS18C, MRPS22, MRPS23, MRPS24, MRPS25, MRPS26, MRPS30, MRPS31, MRPS33, MRPS34, MRPS35, MRPS6, MRPS7, MRPS9, MRS2, MSRB2, MSRB3, MTARC1, MTARC2, MTCH1, MTERF2, MTERF3, MTERF4, MTFMT, MTFP1, MTFR1, MTFR1L, MTG1, MTG2, MTHFD1L, MTHFD2, MTHFD2L, MTHFS, MTIF2, MTIF3, MTO1, MTPAP, MTRES1, MTRF1, MTRF1L, MTRFR, MTX1, MTX2, MTX3, MUL1, MUTYH, NADK2, NAGS, NARS2, NAXD, NAXE, NBR1, NDUFA10, NDUFA11, NDUFA12, NDUFA13, NDUFA2, NDUFA5, NDUFA7, NDUFA8, NDUFA9, NDUFAB1, NDUFAF1, NDUFAF2, NDUFAF3, NDUFAF4, NDUFAF5, NDUFAF6, NDUFAF7, NDUFAF8, NDUFB1, NDUFB10, NDUFB2, NDUFB5, NDUFB6, NDUFB7, NDUFB8, NDUFB9, NDUFC1, NDUFC2, NDUFS2, NDUFS4, NDUFS5, NDUFS6, NDUFS7, NDUFS8, NDUFV2, NDUFV3, NFU1, NGRN, NIF3L1, NIPSNAP1, NIPSNAP2, NIPSNAP3A, NIPSNAP3B, NIT1, NIT2, NLN, NLRX1, NME3, NME4, NME6, NMNAT3, NNT, NOA1, NOCT, NRDC, NSUN2, NSUN3, NSUN4, NT5DC2, NT5DC3, NT5M, NTHL1, NUBPL, NUDT13, NUDT19, NUDT2, NUDT5, NUDT6, NUDT8, NUDT9, OAT, OCIAD1, OCIAD2, OGDH, OGG1, OMA1, OPA1, OSBPL1A, OXA1L, OXCT1, OXCT2, OXLD1, OXNAD1, OXR1, OXSM, PAICS, PANK2, PARK7, PARS2, PCBD2, PCCA, PCCB, PDE12, PDE2A, PDF, PDHB, PDHX, PDK1, PDK2, PDK4, PDP1, PDPR, PDSS1, PDSS2, PET100, PGAM5, PGS1, PHB1, PHYH, PICK1, PIF1, PIGBOS1, PINK1, PISD, PITRM1, PLD6, PLGRKT, PLPBP, PMAIP1, PMPCA, PMPCB, PNKD, PNPLA8, PNPO, PNPT1, POLB, POLDIP2, POLG, POLG2, POLRMT, PPA2, PPIF, PPM1K, PPOX, PPTC7, PRDX2, PRDX3, PRDX5, PRDX6, PRELID1, PRELID3A, PREPL, PRIMPOL, PRSS35, PRXL2A, PTCD1, PTCD2, PTGES2, PTGR3, PTRH2, PUS1, PUSL1, PXMP4, PYCR2, QDPR, QRSL1, RAB24, RAB5IF, RARS2, RBFA, RDH14, REXO2, RFK, RHOT1, RHOT2, RIDA, RMDN1, RMDN3, RMND1, RNASEH1, RPIA, RPUSD3, RPUSD4, RSAD1, RTL10, RTN4IP1, RUNX2, SAMM50, SARDH, SCO1, SCP2, SDHA, SDHAF1, SDHAF2, SDHAF3, SDHAF4, SDHB, SDHC, SDR39U1, SDSL, SELENOO, SEPTIN4, SERAC1, SERHL2, SETD9, SFXN1, SFXN2, SFXN3, SFXN4, SFXN5, SHMT2, SIRT3, SIRT4, SIRT5, SLC25A1, SLC25A11, SLC25A12, SLC25A13, SLC25A15, SLC25A16, SLC25A19, SLC25A22, SLC25A23, SLC25A25, SLC25A27, SLC25A28, SLC25A29, SLC25A3, SLC25A30, SLC25A32, SLC25A34, SLC25A35, SLC25A36, SLC25A37, SLC25A38, SLC25A39, SLC25A4, SLC25A40, SLC25A41, SLC25A42, SLC25A44, SLC25A45, SLC25A46, SLC25A51, SLC30A9, SLC8B1, SMIM20, SMIM8, SNAP29, SND1, SOD1, SPATA20, SPG7, SPHK2, SPIRE1, SPRYD4, SPTLC2, SQOR, STARD7, STOM, STOML2, STX17, STYXL1, SUCLA2, SUCLG1, SUCLG2, SUGCT, SUOX, SUPV3L1, SYNJ2BP, TARS2, TCAIM, TDRKH, TEFM, TFAM, TFB1M, TFB2M, THEM4, THEM5, THG1L, THNSL1, TIMCC, TIMM10, TIMM10B, TIMM13, TIMM17A, TIMM21, TIMM29, TIMM44, TIMM50, TIMM9, TIMMDC1, TK2, TMEM126B, TMEM143, TMEM177, TMEM186, TMEM205, TMEM65, TMEM70, TOMM20, TOMM22, TOMM34, TOMM40L, TOMM5, TOMM7, TOMM70, TOP1MT, TRAP1, TRIAP1, TRIT1, TRMT10C, TRMT5, TRMT61B, TRMU, TRNT1, TSFM, TSPO, TST, TSTD1, TTC19, TUFM, TWNK, TXN2, TXNRD1, TXNRD2, UCP2, UCP3, UNG, UQCC1, UQCC2, UQCC3, UQCR10, UQCRB, UQCRC1, UQCRC2, UQCRH, UQCRQ, USP30, VDAC1, VDAC2, VWA8, WARS2, XPNPEP3, YARS2, YBEY, YME1L1, YRDC
Column: 10067_2024_7136_MOESM2_ESM.xlsx-Supplementary_Table_2-Unnamed_1

Genes (105): ABHD10, ACAA1, ACADM, ACADSB, ACADVL, ACAT1, ACOT13, ACP6, ACSF2, AKR7A2, ALDH2, ALDH6A1, BCAT2, BID, BOLA1, BOLA3, BPHL, CASP3, CAT, CBR3, CKMT1A, CKMT2, COMT, CPOX, CRAT, CROT, CRYZ, DARS2, DBI, DCXR, DECR1, DNAJC30, DTYMK, DUT, ECH1, ECHS1, ECI1, ECI2, ETFA, FABP1, FAHD1, FASN, FH, FHIT, FIS1, GATM, GFER, GLRX2, GRHPR, GSR, GSTZ1, GUK1, HADH, HAGH, HDHD3, HEBP1, HIBCH, HINT1, HMGCS2, HTATIP2, IDI1, IVD, KYAT3, LAP3, LDHB, LYPLAL1, MCEE, MCL1, MMAB, MPST, MTHFD2, MTHFS, MTRF1L, NAXE, NIT2, NME4, NT5DC3, NT5M, NUDT2, NUDT5, NUDT9, PAICS, PARK7, PCBD2, PDHX, PDK1, PPA2, PRDX6, PRXL2A, PTGES2, QDPR, REXO2, RFK, RIDA, RMDN1, RPIA, RTN4IP1, SARS2, SCO2, SDSL, SNAP29, SPATA20, SPHK2, THG1L, TSTD1
Column: 10067_2024_7136_MOESM3_ESM.xlsx-Supplementary_Table_3-Supplementary_Table_3_Association_between_mitochondrial-related_protein_abundance_and_knee_osteoarthritis_using_SMR_analysis

Paper: PMC11489259
